Gene lists read by software from the paper's tables and supplementary files (Rummagene). Names were converted to human gene symbols, whatever the organism studied; row order is not kept.

Genes (7): CXCL10 IL10 IL17A IL17B IL17D VEGFA VEGFD
Column: fonc-11-669078.nxml--Serum_biomarker
Caption: and TNF-β (rho=0.53, p=0.002), while a weak correlation was observed with IL-17A (rho=0.335, p=0.043) **Table 2**  Correlation analysis between clinical measurements and serum biomarkersIL-12/IL-23p40IL-17AIL-1RATNF-βVEGFIL-10IL-17DMIP-3αIFN-γIL-17BIP-10VEGF-D

Genes (24): CCL13 CCL17 CCL2 CRP CXCL10 FKBPL ICAM1 IL10 IL13 IL15 IL17A IL17B IL17D IL2 IL22 IL27 IL4 IL5 IL6 IL7 IL9 TSLP VEGFA VEGFD
Column: Table_1.docx-0-Biomarker; Table_1.docx-1-Biomarker; Table_1.docx-2-Biomarker; Table_1.docx-3-Biomarker; Table_1.docx-4-Biomarker
Caption: p=0.002, while a weak correlation was observed with IL-17A (rho=0.335, p=0.043) Table 2 and **Supplementary Table 1**  Click here for additional data file

Paper: PMC8479183
